Paper: PMC4636226 (part 10 of 18)
Source: Rummagene, which extracts columns of genes from supplementary tables. Genes are given as human symbols even where the study used another organism, and not in the table's order.

Column: pone.0141171.s004.xls-Genes_Down_mRNA-Unnamed_11
Genes (806): AAK1, AAR2, ABCA7, ABCF3, ABCG1, ABHD17B, ACIN1, ADAM19, ADNP2, ADPRS, AFF4, AHCTF1, AKAP8, AKAP8L, ALG13, ANAPC2, ANKHD1, ANKLE2, ANKRD12, ANKRD13D, ANKRD44, ANO9, AP1G1, APPL2, ARFGAP1, ARHGEF1, ARHGEF18, ARHGEF7, ARID1B, ARID4B, ARID5A, ARIH1, ARRDC2, ASB6, ASB8, ASXL1, ATF7IP2, ATG16L1, ATG16L2, ATG4D, ATG9A, ATOSA, ATP13A1, ATP2A2, ATP2B1, ATXN1, ATXN1L, ATXN7, B4GALT1, BACH1, BACH2, BAG3, BAK1, BAZ2A, BBX, BCAS2, BCL11B, BCL3, BCL9L, BCLAF1, BHLHE40, BICDL1, BICRA, BIRC3, BMAL1, BPTF, BRD1, BRD4, BRIX1, BROX, BRPF1, BRWD1, BTG2, C16orf54, C18orf21, C1orf52, C3orf38, CAMK2D, CAMTA2, CAPN10, CAPN7, CARMIL2, CASK, CBLB, CBLL1, CBX4, CCAR1, CCDC59, CCDC88C, CCNH, CCNL1, CCNL2, CCNT1, CCNT2, CCR4, CCR7, CD28, CD5, CD6, CD83, CDK10, CDK11A, CDK12, CDK16, CDK17, CDKN1A, CDKN1B, CDR2, CEBPB, CEBPZ, CELF1, CELF2, CEMIP2, CERK, CFD, CHD1, CHD2, CHD3, CHD8, CHERP, CHKB, CIC, CIRSR, CKAP4, CLASRP, CLC, CLDND1, CLIP1, CLK1, CLK3, CLK4, CLP1, CNOT6L, CNST, CNTRL, COG1, COG3, COPG1, COQ10B, COQ8A, CORO7, CREBBP, CREBRF, CREBZF, CREM, CRNKL1, CRY2, CSGALNACT1, CSGALNACT2, CSNK1D, CSRNP1, CTC1, CTDSPL2, CTLA4, CTNNB1, CUL2, CUL5, CWF19L1, CXCR3, CXCR4, DBF4, DCAF15, DCAF16, DCAF8, DCTN4, DCTN6, DDIT3, DDX17, DDX24, DDX47, DDX56, DDX6, DEAF1, DENND4B, DENND6A, DGKA, DGKD, DHRS3, DHX15, DHX30, DHX36, DHX38, DHX8, DIS3, DIS3L2, DMTF1, DNAJB1, DNAJB6, DNAJB9, DNTTIP2, DOCK10, DPH1, DPP8, DUS3L, DUSP11, DUSP2, DUSP5, DYNLT1, DYRK1A, EDC4, EHBP1L1, EIF1, EIF1AD, EIF1B, EIF2AK3, EIF2B5, EIF5, ELF1, ELF2, ELMO1, ELOA, EML4, ERCC3, ERCC5, ETF1, EXOSC9, EZR, FAM133B, FAM177A1, FAM193A, FAM193B, FAM53C, FAM76B, FANCA, FASN, FASTKD5, FBXL3, FBXO11, FBXO3, FBXO33, FBXO34, FBXW7, FCER1A, FCHO1, FCHSD1, FCHSD2, FEN1, FHIP2B, FLYWCH1, FNBP4, FOSL2, FOXJ3, FOXK1, FOXP1, FRAT1, FRYL, FTH1, FURIN, FZR1, G3BP2, GABARAPL1, GADD45A, GADD45B, GATA3, GCC1, GCC2, GET4, GGA3, GIGYF2, GMEB2, GNAQ, GOLGA8B, GOLT1B, GON4L, GOSR1, GPCPD1, GPR132, GPR18, GPR183, GRAMD1A, GSPT1, GSTM1, GTF2B, GTF3C1, GTPBP1, GTPBP4, HAUS3, HBP1, HDAC10, HDAC7, HECTD1, HERPUD1, HGS, HIF1A, HIP1R, HIPK1, HIVEP1, HLA-A, HLA-DQB1, HLA-F, HNRNPH1, HNRNPLL, HSH2D, HSPA13, HSPA9, ICOS, IDI1, IER5, IFNGR1, IFRD1, IKZF5, IL11RA, ING3, INO80, INPPL1, INSIG1, IP6K1, IREB2, IRF1, IRF2BP2, IRS2, ISCA1, IST1, ITGA5, ITPKB, JADE1, JAK3, JCHAIN, JMJD1C, JMJD6, JOSD1, JUN, JUNB, JUND, KANSL2, KAT6A, KAT7, KBTBD2, KCTD5, KDM2A, KDM3A, KDM3B, KDM6A, KDM6B, KHNYN, KIF22, KLF11, KLF12, KLF16, KLF2, KLF3, KLHL24, KLHL28, KMT2E, KRAS, KRR1, KRT1, LEPROTL1, LFNG, LIMK2, LMBR1L, LMNB1, LPAR2, LPIN1, LRIG1, LRRC37B, LRRC59, LSG1, LTBP3, LUC7L, LUC7L3, LYPD3, LZTR1, MACF1, MAD2L1BP, MADD, MAFK, MAML2, MAN2A2, MAN2C1, MAP2K7, MAP3K1, MAP3K14, MAP3K3, MAP3K8, MAP4K4, MAPK1IP1L, MAPK8IP3, MARCHF6, MARK3, MAU2, MBIP, MCPH1, MDM2, MED13, MED13L, MED15, MED17, MED30, MED6, MEF2D, MEPCE, METRNL, METTL16, MGAT4A, MGAT5, MIDEAS, MIDN, MIER1, MOAP1, MPHOSPH10, MPRIP, MRM3, MSL2, MTERF4, MTFP1, MTMR6, MUL1, MUTYH, MXD4, MXI1, MXRA7, MYADM, MYBBP1A, MYO15B, MYO18A, MYO9B, MZB1, NAA16, NAA50, NAMPT, NAXD, NBEAL2, NCOA3, NCOR2, NDE1, NDEL1, NDRG1, NDST2, NECAP1, NEMF, NFE2L2, NFKB2, NFKBIZ, NFRKB, NGDN, NINJ1, NIPBL, NISCH, NLRC5, NLRP1, NOL11, NOL4L, NOL8, NOP2, NOP58, NPIPB4, NR1D1, NR1D2, NR3C1, NR4A1, NR4A2, NRBF2, NSMCE3, NUFIP2, NUMA1, NUP153, NUP54, NXF1, ODC1, OGA, OGT, OSBP, OSER1, OTULINL, P2RY10, PAFAH1B1, PAFAH1B2, PAG1, PAN3, PARP6, PASK, PCNX3, PDE4B, PDE4D, PDP1, PELI1, PER1, PFKFB3, PGGHG, PGRMC2, PHC3, PHF12, PHF21A, PHF3, PHRF1, PIGH, PIK3CA, PIK3CD, PIK3R1, PIK3R5, PILRB, PIM3, PIP4P1, PJA2, PKD1, PLA2G6, PLCB2, PLCD1, PLCG1, PLEKHA2, PLK3, PNN, PNPLA2, PNPLA8, POLR2D, POLR3E, POLRMT, PPAN, PPARD, PPIF, PPIG, PPM1A, PPP1CB, PPP1R15B, PPP1R16B, PPP2CA, PPP4R3A, PPP6R3, PRDM2, PRKCQ, PRP4K, PRPF38B, PRPF39, PRRC2C, PSMD12, PTCD3, PTGER4, PTP4A1, PWP2, QRICH1, R3HDM2, RAB11FIP4, RAB1A, RAB21, RAB30, RAB5A, RAB8B, RABGGTA, RAE1, RALGDS, RANBP2, RANBP3, RAP2C, RARA, RASGRP2, RB1CC1, RBBP6, RBM25, RBM38, RBM39, RBM5, RC3H2, RELA, RELB, RERE, REV1, REXO1, RFC1, RGCC, RGS1, RGS2, RHOG, RHOT2, RIOK3, RNF125, RNF126, RNF138, RNF149, RNF19A, RNF25, RNF4, RNF44, RNF6, RNMT, RO60, RORA, RPS26, RRM1, RRN3, RSF1, RSRC2, RSRP1, RUNX3, S1PR1, SAFB2, SAMSN1, SAP30BP, SAR1A, SART3, SBDS, SBNO2, SC5D, SCAF8, SDCBP, SDE2, SEC14L2, SEC24B, SECISBP2L, SELENOK, SELENOO, SERINC1, SERINC5, SESN3, SETD1A, SETD1B, SETD2, SETD5, SF1, SF3B1, SFI1, SFPQ, SFSWAP, SFXN1, SGSH, SGSM2, SGTB, SH2B3, SIAH2, SIK1, SIK3, SIN3B, SIRT1, SKI, SLA, SLC12A6, SLC16A3, SLC20A1, SLC25A28, SLC25A36, SLC25A45, SLC2A3, SLC38A2, SLC5A6, SLC7A5, SMAD4, SMAD7, SMCR8, SMNDC1, SMPD4, SNN, SNRK, SNRNP35, SNRNP70, SNRPA1, SOCS3, SP3, SPEN, SPPL2B, SPPL3, SPTBN1, SPTY2D1, SQSTM1, SREBF1, SREK1, SRP68, SRRM1, SRRM2, SRRT, SRSF11, SRSF2, SRSF6, SRSF7, SSH2, STAT3, STK10, STK4, STRN4, SUN1, SUPV3L1, SYAP1, TAMALIN, TBC1D10A, TBC1D15, TBC1D2B, TCERG1, TCF20, TCIRG1, TCP11L2, TENT4B, TENT5C, TFIP11, TFRC, TGFBR2, TGFBR3, TGIF1, TGIF2, THAP7, THRA, THRAP3, THUMPD1, TIAM1, TIMM10B, TIMM17A, TIPARP, TLE3, TLK1, TLK2, TM2D2, TM2D3, TMC8, TMEM131L, TMEM245, TMEM259, TMEM63A, TMUB2, TNFAIP3, TNFRSF10B, TNFRSF25, TNIK, TNK2, TNRC18, TOE1, TOR1AIP1, TP53BP2, TPCN1, TPP2, TRABD, TRAF1, TRAPPC14, TRERF1, TRIM13, TRMO, TRMT10C, TRMU, TSG101, TUBA4A, TUBB4B, TUBGCP6, TUT4, TWF1, TXNDC11, TXNDC5, TYK2, TYW1, UBA7, UBE2B, UHRF2, UPF1, USF1, USP11, USP15, USP16, USP22, USP3, USP36, USP7, UTP23, UTRN, UVRAG, VAMP1, VHL, VIRMA, VPS37B, WDR20, WDR33, WDR43, WDR48, WDR74, WHAMM, WTAP, XAB2, YJU2, YJU2B, YLPM1, YPEL5, YTHDF1, YTHDF3, YWHAG, ZBED5, ZBTB10, ZBTB17, ZBTB18, ZBTB7A, ZC3H12A, ZC3H12D, ZC3H13, ZC3H18, ZC3H7A, ZFAND2A, ZFAND5, ZFP36, ZFP91, ZMIZ2, ZMYM2, ZNF160, ZNF274, ZNF276, ZNF3, ZNF316, ZNF317, ZNF331, ZNF362, ZNF394, ZNF395, ZNF548, ZNF622, ZNF644, ZNF687, ZNF800, ZNF830, ZNFX1, ZRANB1, ZSCAN18, ZSCAN25, ZZEF1

Column: pone.0141171.s004.xls-Genes_Down_mRNA-Unnamed_12
Genes (849): AAK1, AAR2, ABCA7, ABCF3, ABCG1, ABHD17B, ACBD3, ACIN1, ADAM19, ADAT1, ADNP2, ADPRS, AEN, AFF4, AHCTF1, AKAP8, AKAP8L, ALG13, ALG2, ALYREF, AMD1, ANKHD1, ANKRD12, ANKRD13D, ANKRD44, AP1G1, APPL2, ARFGAP1, ARHGEF1, ARHGEF18, ARHGEF7, ARID1B, ARID4B, ARID5A, ARIH1, ARL8B, ARRDC2, ASB6, ASB8, ASNSD1, ASXL1, ATF4, ATF7IP, ATF7IP2, ATG16L1, ATG4D, ATG9A, ATOSA, ATP2A2, ATP2B1, ATXN1, ATXN1L, ATXN7, B3GNT2, B4GALT1, BACH1, BACH2, BAG3, BAG5, BAK1, BAZ2A, BBX, BCAS2, BCL11B, BCL3, BCL9L, BCLAF1, BCR, BHLHE40, BICRA, BIRC3, BMAL1, BRD1, BRD4, BRIX1, BROX, BRPF1, BRPF3, BRWD1, BTG2, BZW1, C16orf54, C18orf21, C1orf174, C1orf52, C3orf38, CAMK2D, CAPN7, CASK, CBLB, CBLL1, CBX4, CCAR1, CCDC59, CCDC88C, CCNH, CCNL1, CCNL2, CCNT1, CCNT2, CCR4, CD28, CD44, CD47, CD5, CD83, CDCA4, CDK12, CDK16, CDK17, CDKN1A, CDKN1B, CDKN2D, CDR2, CEBPB, CEBPZ, CELF1, CEMIP2, CFD, CFL2, CGRRF1, CHD1, CHD2, CIRBP, CIRSR, CIZ1, CKAP4, CLASRP, CLC, CLDND1, CLIP1, CLK1, CLK3, CLK4, CLP1, CNOT6L, CNST, COG1, COG3, COPS2, COQ10B, COQ8A, CORO7, CREBBP, CREBRF, CREM, CRNKL1, CRY2, CSGALNACT1, CSGALNACT2, CSNK1D, CSNK1G3, CSRNP1, CST3, CSTF1, CTC1, CTDSPL2, CTLA4, CTNNB1, CUL2, CUL5, CXCR3, DBF4, DCAF16, DCTN4, DCTN6, DDIT3, DDX17, DDX21, DDX24, DDX3X, DDX47, DDX56, DDX6, DENND10, DENND6A, DHRS3, DHX15, DHX36, DHX38, DHX8, DIS3, DMTF1, DNAJA1, DNAJB1, DNAJB6, DNAJB9, DNTTIP2, DOCK10, DPM1, DPP8, DUS3L, DUSP11, DUSP2, DUSP5, DYNLT1, DYRK1A, EAPP, EHBP1L1, EIF1, EIF1AD, EIF1B, EIF2AK3, EIF5, ELF1, ELF2, ELMO1, ELOA, EML4, ERCC3, ERCC5, ETF1, EXOSC9, EZR, FAM133B, FAM177A1, FAM193A, FAM193B, FAM53C, FAM76B, FANCA, FASN, FASTKD5, FBXL12, FBXL3, FBXO11, FBXO28, FBXO3, FBXO33, FBXO34, FBXW7, FCER1A, FCHSD2, FEM1B, FEN1, FHIP2B, FNBP4, FOSL2, FOXJ3, FOXK1, FOXN3, FOXP1, FRAT1, FRYL, FTH1, FURIN, FZR1, G3BP2, GABARAPL1, GADD45A, GADD45B, GATA3, GCC1, GCC2, GET4, GIGYF2, GMEB2, GNA13, GNAQ, GOLGA7, GOLT1B, GOSR1, GPATCH8, GPCPD1, GPN2, GPR132, GPR174, GPR18, GPR183, GRPEL1, GSPT1, GSTM1, GTF2B, GTPBP1, GTPBP4, HAUS2, HAUS3, HBA2, HBB, HBP1, HDAC10, HECTD1, HERPUD1, HIF1A, HIP1R, HIPK1, HIVEP1, HLA-A, HLA-DQB1, HLA-F, HMGB2, HNRNPH1, HNRNPLL, HSH2D, HSPA13, HSPA9, HUS1, ICOS, IDI1, IER2, IER5, IFNGR1, IFRD1, IGLL5, IKZF5, IL11RA, ING3, INO80, INSIG1, INTS12, IP6K1, IREB2, IRF1, IRF2BP2, IRS2, ISCA1, ISG20L2, ITPKB, JADE1, JAZF1, JCHAIN, JMJD1C, JMJD6, JOSD1, JUN, JUND, KANSL2, KAT6A, KAT7, KBTBD2, KCNQ1, KCTD5, KDM2A, KDM3A, KDM3B, KDM6A, KDM6B, KHNYN, KIAA1143, KIF22, KIF5B, KLF10, KLF11, KLF12, KLF16, KLF2, KLF3, KLHL24, KLHL28, KMT2E, KPNA4, KRAS, KRR1, KRT1, LAMTOR3, LAPTM4A, LEMD3, LEPROTL1, LIMK2, LITAF, LLPH, LMBR1L, LMNB1, LPAR2, LRIG1, LRRC37B, LRRC59, LRRC8C, LUC7L, LUC7L3, LYPD3, LYST, MAD2L1BP, MADD, MAFK, MAML2, MAN2A2, MAN2C1, MAP2K7, MAP3K1, MAP3K14, MAP3K3, MAP3K8, MAP4K4, MAPK1IP1L, MAPK8IP3, MARCHF6, MBIP, MCPH1, MDM2, MED13, MED13L, MED15, MED17, MED30, MED6, MEF2D, MEPCE, METRNL, METTL16, MEX3C, MGAT4A, MGAT5, MIDEAS, MIDN, MIEF1, MIER1, MIS12, MOAP1, MOB4, MPHOSPH10, MPRIP, MRFAP1, MRM3, MRPL44, MRPL47, MSL2, MTERF4, MTFP1, MTHFD2, MTMR6, MUL1, MXD4, MXI1, MXRA7, MYADM, MYO15B, MYO9B, MZB1, NAA50, NAMPT, NBEAL2, NCOA3, NCOR2, NDE1, NDEL1, NDRG1, NECAP1, NFE2L2, NFKB2, NFKBIA, NFKBIZ, NFRKB, NGDN, NGRN, NINJ1, NIP7, NIPBL, NLRC5, NLRP1, NOL11, NOL4L, NOP58, NR1D1, NR1D2, NR3C1, NR4A1, NR4A2, NRBF2, NSMCE3, NSRP1, NUFIP2, NUMA1, NUP153, NUP54, NXF1, NXT1, ODC1, OGA, OGT, OSBP, OSER1, OTUD1, OTULINL, P2RY10, PAFAH1B1, PAFAH1B2, PAG1, PAN3, PARP6, PASK, PCF11, PDE4B, PDE4D, PDP1, PDS5B, PELI1, PER1, PFKFB3, PGGHG, PGRMC2, PHAX, PHC1, PHC3, PHF12, PHF21A, PHF3, PHF5A, PIAS1, PIK3CA, PIK3CD, PIK3R1, PIK3R5, PILRB, PIM3, PIP4K2C, PIP4P1, PJA2, PKD1, PLA2G6, PLAA, PLCB2, PLCD1, PLEKHA2, PLK3, PNN, PNO1, PNPLA2, PNPLA8, POLR2D, POLR3E, PPARD, PPIF, PPIG, PPM1A, PPM1B, PPP1CB, PPP1R15A, PPP1R15B, PPP1R16B, PPP2CA, PPP3R1, PPP4R3A, PPP6R3, PPTC7, PRDM2, PRKCQ, PRNP, PRP4K, PRPF38B, PRRC2C, PSMD12, PTAR1, PTGER4, PTP4A1, PYROXD1, QRICH1, R3HDM2, RAB11FIP4, RAB14, RAB1A, RAB21, RAB30, RAB5A, RAB8B, RABGGTA, RAE1, RALGDS, RAP2C, RAPGEF1, RARA, RB1CC1, RBBP6, RBM12, RBM18, RBM25, RBM27, RBM33, RBM38, RBM39, RBM5, RC3H2, RCE1, RCL1, RELA, RELB, RERE, REST, REV1, REXO1, RFC1, RFFL, RFNG, RGCC, RGS1, RGS2, RHOG, RHOT2, RILPL2, RIOK3, RIT1, RNASEH1, RNF125, RNF126, RNF138, RNF139, RNF145, RNF149, RNF19A, RNF19B, RNF25, RNF38, RNF4, RNF6, RNMT, RO60, RORA, RPF1, RPS26, RRM1, RRN3, RSF1, RSRC2, RUNX3, S1PR1, S1PR5, SAMSN1, SAP30BP, SAR1A, SART3, SAT1, SBDS, SBNO2, SC5D, SCAF8, SDCBP, SDE2, SEC14L2, SEC24B, SEC62, SECISBP2L, SELENOK, SERINC1, SERINC5, SESN3, SETD1A, SETD1B, SETD2, SETD5, SF1, SF3B1, SFI1, SFPQ, SFSWAP, SFXN1, SGSH, SGSM2, SGTB, SH2B3, SIAH2, SIK1, SIK3, SINHCAF, SIRT1, SKI, SLC12A6, SLC16A3, SLC20A1, SLC25A28, SLC25A36, SLC2A1, SLC2A3, SLC38A2, SLC3A2, SLC5A6, SLC7A5, SLU7, SMAD3, SMAD4, SMAD7, SMC3, SMCR8, SMIM15, SMNDC1, SNN, SNRK, SNRNP35, SNRPA1, SNW1, SOCS3, SP3, SPATA13, SPEN, SPPL3, SPTBN1, SPTY2D1, SREBF1, SRP68, SRRM1, SRRM2, SRSF11, SRSF2, SRSF3, SRSF6, SRSF7, SSH2, STAU1, STK4, STX11, SUPV3L1, SYAP1, SYS1, TACO1, TAMALIN, TBC1D15, TBC1D2B, TCERG1, TCF20, TCP11L2, TDG, TENT4B, TENT5C, TERF2IP, TFAM, TFG, TFIP11, TFRC, TGFBR2, TGFBR3, TGIF1, TGIF2, THAP7, THRA, THRAP3, THUMPD1, THUMPD3, TIAM1, TIMM10B, TIMM17A, TIPARP, TLE3, TLK1, TLK2, TM2D2, TM2D3, TMCC1, TMED7, TMEM131L, TMEM245, TMEM259, TMUB2, TNFRSF10B, TNFRSF25, TNIK, TNK2, TNRC18, TOE1, TOR1AIP1, TP53BP2, TRA2B, TRAF1, TRERF1, TRIM13, TRMO, TRMT10C, TSFM, TSG101, TSPYL1, TUBA4A, TUBB4B, TUBGCP6, TUT4, TWF1, TXNDC11, TXNDC5, TYW1, UBASH3B, UBE2B, UBE2H, UBE2S, UHRF2, UPF1, USF1, USP15, USP16, USP22, USP3, USP36, USP38, USP7, UTP23, UTRN, UVRAG, VAMP1, VAMP2, VAMP3, VIRMA, VPS26A, VPS37B, WBP11, WDR20, WDR33, WDR43, WDR45B, WDR48, WDR74, WHAMM, WTAP, XAB2, YIPF5, YJU2, YJU2B, YLPM1, YPEL5, YTHDF1, YTHDF2, YTHDF3, YWHAG, ZBTB10, ZBTB17, ZBTB18, ZBTB7A, ZC3H12A, ZC3H12D, ZC3H13, ZC3H7A, ZEB1, ZFAND2A, ZFAND5, ZFP36, ZFP36L2, ZFP91, ZFR, ZMIZ1, ZMIZ2, ZMYM2, ZNF160, ZNF207, ZNF24, ZNF274, ZNF3, ZNF317, ZNF331, ZNF362, ZNF394, ZNF395, ZNF548, ZNF622, ZNF639, ZNF644, ZNF687, ZNF800, ZNF830, ZNFX1, ZRANB1, ZSCAN18, ZSCAN25, ZXDC, ZZEF1

Column: pone.0141171.s004.xls-Genes_Down_mRNA-Unnamed_13
Genes (311): ABI3, ADAM19, ADAP1, ADGRG1, AKIRIN2, ANXA2, ANXA4, ANXA5, AOAH, APOL1, ARSA, ATP13A1, ATP1B3, ATP2A2, ATXN1, B3GNT2, BACH1, BAK1, BCL3, BHLHE40, BLVRA, BTG2, C12orf75, C3orf38, CBLL1, CBX4, CCDC167, CD244, CD38, CD68, CD83, CDCA4, CDK2AP1, CDKN1A, CDKN1C, CDKN2D, CEBPB, CFD, CFL2, CHST2, CKAP4, CKS2, CLC, CLDND1, CLP1, CMC1, COQ10B, COTL1, CREBRF, CSF1R, CSRNP1, CST3, CST7, CTLA4, CTSH, CTSS, CTSZ, CUX1, CX3CR1, CXCR3, DCPS, DDIT3, DHFR, DNAJB1, DNAJB11, DNAJB9, DUSP2, DUSP5, EFHD2, EHBP1L1, EIF1AD, FABP5, FAM110A, FAS, FASTKD5, FBXO33, FBXW7, FCER1A, FCER1G, FCGR3A, FCN1, FCRL6, FEM1B, FEN1, FGFBP2, FGL2, FGR, FKBP11, FOSL2, FURIN, GADD45B, GATA3, GDE1, GLCCI1, GLIPR1, GMPPA, GNLY, GNS, GPR183, GSTM1, GYG1, GZMA, GZMB, GZMH, GZMK, H1-2, H2AX, HAUS3, HCK, HDLBP, HELZ2, HLA-A, HLA-DQA1, HLA-DQB1, HLA-DRB1, HLA-DRB5, HLA-F, HMGB2, HMOX1, HOPX, HSP90B1, HSPA13, HSPA5, ICOS, IDH2, IER5, IFI30, IFIT1, IFITM3, IGLL5, INSIG1, IRF1, IRF7, ITGAL, ITGAM, ITGB1, ITM2C, JAZF1, JCHAIN, JMJD6, JPT1, KANSL2, KBTBD2, KDELR2, KIAA0930, KIF22, KLF10, KLF11, KLF3, KLHL28, KRT1, LAG3, LAP3, LGALS1, LGALS3, LIMS1, LMNB1, LRRC59, LYAR, LYN, MAN1A1, MAP3K8, MAPK1IP1L, MBD2, MCM4, MCM5, MCM6, MCM7, MEF2D, METRNL, MIDN, MRPL10, MS4A7, MT2A, MTHFD2, MXRA7, MYADM, MYD88, MYDGF, MYL6B, MYO1F, MZB1, NAA50, NBEAL2, NFIL3, NFKBIA, NKG7, NQO2, NR1D1, NR4A1, NR4A2, NSD2, OAS3, OASL, ODC1, OSER1, PATL2, PCNA, PDIA4, PDIA6, PDP1, PDXK, PELI1, PER1, PHAX, PHF19, PIEZO1, PIK3AP1, PIK3R1, PIM3, PLCB2, PLEK, PMAIP1, POLR2D, PPIF, PPP1R15A, PPP1R16B, PRMT2IP, PRR5L, PRSS23, PSAP, PTGER4, PTMS, PTP4A1, PTTG1, PYHIN1, QTMAN, RBM38, RELB, RGS1, RGS2, RGS3, RHOB, RHOC, RHOG, RIOK3, RNF19B, RORA, RPS26, RRAS, RRM1, RRM2, RSRC2, S1PR5, SAR1B, SAT1, SBDS, SEC11C, SEC14L1, SELENOS, SERPINA1, SIDT2, SIK1, SLAMF7, SLC2A3, SLC35B1, SLC3A2, SMAD3, SMAD7, SMC4, SOCS3, SPI1, SPN, SPPL2A, SRP54, SRRM2, SRSF7, SSR3, STMN1, STT3A, STX11, STXBP2, TBCD, TBX21, TCIRG1, TENT5C, TESC, TGFBR3, TGIF1, THEMIS2, TIFA, TIMM17A, TIPARP, TNFAIP3, TNFRSF1B, TRIM8, TTC38, TUBA1A, TUBA1B, TUBB4B, TWF1, TXNDC11, TXNDC17, TXNDC5, TYMP, TYROBP, UAP1, UBE2J1, UBE2S, UNC93B1, WARS1, WHAMM, YPEL5, YWHAE, YWHAH, ZBP1, ZC3H12A, ZEB2, ZFAND5, ZFP36, ZNF394

Column: pone.0141171.s004.xls-Genes_Down_mRNA-Unnamed_14
Genes (294): ADAM19, ADAP1, ADGRG1, AKIRIN2, ANXA2, ANXA5, AOAH, APOL1, ARSA, ATF7IP2, ATP13A1, ATP2A2, ATXN1, B3GNT2, BAK1, BCL3, BHLHE40, BTG2, C12orf75, C3orf38, CAPN15, CASP7, CBLL1, CBX4, CCDC167, CCDC59, CD38, CD68, CD83, CDCA4, CDKN1A, CDKN1C, CDKN2D, CEBPB, CFL2, CHST11, CHST12, CKAP4, CKS2, CLC, CLDND1, CLP1, CMC1, COQ10B, CREBRF, CSF1R, CSRNP1, CST3, CST7, CTLA4, CUX1, CXCR3, DBF4, DCPS, DDIT3, DHFR, DNAJB1, DNAJB11, DNAJB9, DUSP2, DUSP5, EFHD2, EHBP1L1, EIF1AD, FABP5, FAS, FASTKD5, FBXO33, FBXW7, FCER1A, FCGR3A, FCN1, FCRL6, FEM1B, FEN1, FGFBP2, FKBP11, FOSL2, GADD45B, GDE1, GLCCI1, GLIPR1, GMPPA, GNLY, GPR174, GPR183, GRPEL1, GSTM1, GZMA, GZMB, GZMH, GZMK, H1-10, H1-2, H2AX, H3-3B, HAUS3, HCK, HELZ2, HEXD, HLA-A, HLA-DRB1, HLA-F, HMGB2, HMOX1, HOPX, HSP90B1, HSPA13, HSPA5, ICOS, ID2, IDH2, IER5, IFI30, IFIT5, IGLL5, IRF1, ITGAL, ITGAM, ITGB1, ITM2C, JAZF1, JCHAIN, JMJD6, JPT1, KANSL2, KBTBD2, KDELR2, KDM2A, KIF22, KLF10, KLF11, KLF3, KLHL28, LAG3, LAMP3, LAP3, LGALS1, LGALS3, LLPH, LMNB1, LRRC59, LYAR, MAD2L1BP, MAN1A1, MAP3K8, MAPK1IP1L, MCM4, MCM5, MCM6, MCM7, MEF2D, METRNL, MIDN, MOAP1, MRPL10, MRPL44, MS4A7, MT2A, MTFP1, MTHFD2, MUL1, MXRA7, MYDGF, MYL6B, MYO1F, MZB1, NAA50, NBEAL2, NFIL3, NFKBIA, NKG7, NQO2, NR4A1, NR4A2, NSD2, OAS3, OASL, ODC1, OSER1, OTUD1, PASK, PATL2, PCNA, PDIA4, PDIA6, PDP1, PDXK, PELI1, PER1, PHAX, PHF19, PIEZO1, PIK3R1, PIM3, PLCB2, PLEK, PMAIP1, POLR2D, PPIB, PPIF, PPP1R15A, PPP1R16B, PPP2R5C, PRKD2, PRMT2IP, PRR5L, PRSS23, PTGER4, PTMS, PTP4A1, PTTG1, PYHIN1, QTMAN, RBBP6, RBM38, RBM39, RELB, RGS1, RGS2, RHOB, RHOC, RIOK3, RORA, RPUSD2, RRM1, RRM2, RSRC2, S1PR5, SAR1B, SAT1, SBDS, SDE2, SDF2L1, SEC11C, SEC14L1, SELENOI, SELENOS, SERPINA1, SIK1, SLAMF7, SLC2A3, SLC35B1, SLC3A2, SMAD3, SMAD7, SMC4, SOCS3, SPI1, SPPL2A, SRRM2, SRSF7, SSR3, STMN1, STT3A, STX11, SUB1, TBX21, TCIRG1, TENT5C, TESC, TGFBR3, TGIF1, THEMIS2, TIFA, TIMM17A, TIPARP, TNFAIP3, TNFRSF1B, TTC38, TUBA1B, TUBB4B, TWF1, TXNDC11, TXNDC17, TXNDC5, TYMP, TYROBP, UAP1, UBE2J1, UBE2S, VAMP1, WARS1, WHAMM, YPEL5, YWHAE, ZBP1, ZBTB10, ZC3H12A, ZEB2, ZFP36, ZNF394, ZNF639, ZNF92

Column: pone.0141171.s004.xls-Genes_Down_mRNA-Unnamed_15
Genes (289): ABCA7, ABCF3, ABCG1, ACIN1, ACTN1, AHCTF1, AKAP8, AMPD2, ANAPC2, ANKRD12, ANKRD13D, AP1G1, AP5Z1, ARFGAP1, ARHGEF18, ARHGEF7, ARID5A, ARIH1, ARRDC2, ATG16L1, ATG4D, ATG9A, ATP13A1, ATP2B1, ATXN7, BCL9L, BMAL1, BPTF, BRD1, CASP8, CCNL1, CCNL2, CCNT1, CCR4, CCR7, CD83, CDK10, CDK11A, CDK16, CDKN1A, CELF2, CEMIP2, CFD, CHD1, CHD2, CHERP, CHMP7, CISH, CLASRP, CLC, CLK1, CLK4, COG1, COG3, COQ8A, CORO7, CRY2, CSNK1D, CSRNP1, CXCR4, DCAF8, DDIT4, DDX56, DGKD, DHX36, DHX38, DIS3L2, DMTF1, DPH1, DUS3L, DUSP5, EDC4, EEIG1, EIF2AK3, EIF2B5, EML4, EZR, FAM177A1, FAM193B, FAM76B, FANCA, FASN, FASTKD4, FCER1A, FLYWCH1, FNBP4, FOSL2, FOXP1, FRYL, FTH1, FURIN, FZR1, GABARAPL1, GADD45A, GET4, GIGYF2, GLUL, GMEB2, GPR132, GPR18, GPR183, GTF3C1, HECTD1, HERC1, HIP1R, HLA-A, HLA-C, HLA-DQB1, HLA-DRA, HLA-F, HNRNPH1, HSPA9, ICOS, IDI1, IFRD1, IL11RA, IQSEC1, IRS2, IVNS1ABP, JMJD1C, JMJD6, JOSD1, JUN, JUND, KAT5, KDM2A, KDM3B, KDM6B, KHNYN, KLF16, KMT2D, LEMD2, LFNG, LIMK2, LMBR1L, LONP1, LRIG1, LUC7L, LYPD3, MAFK, MAN2C1, MAP2K7, MAPK8IP3, MAU2, MED17, METRNL, MIDEAS, MIDN, MRPL38, MUTYH, MYO15B, NAXD, NDST2, NEMF, NFKB2, NFKBIZ, NFRKB, NIPBL, NLRP1, NR1H2, NR4A1, NR4A2, NXF1, PDE4B, PDE4D, PER1, PFKFB3, PGAP6, PGGHG, PHF12, PHF3, PHRF1, PIK3CD, PIP4P1, PKD1, PLA2G6, PLCD1, PLCG1, PLEKHA2, PLK3, POLG, POLR3E, PPAN, PPP4R3A, PRP4K, PRPF38B, PRRC2C, PTGER4, PWP2, QRICH1, RAB30, RABGGTA, RANBP2, RANGAP1, RASGRP2, RBM25, RBM38, RBM39, RBM5, REXO1, RFC1, RGCC, RGS1, RGS2, RHOT2, RSRC2, S100B, SAFB, SART3, SBNO2, SC5D, SEC14L2, SELENOO, SERINC5, SETD1B, SIK1, SIK3, SIRAL2, SLA, SLC12A6, SLC12A7, SLC16A3, SLC2A3, SLC5A6, SLC7A5, SLC8B1, SLMAP, SMAD7, SMPD4, SNRNP200, SOCS1, SOCS3, SPG7, SPPL2B, SREBF1, SREK1, SRRM1, SRRM2, SRSF11, SRSF2, SRSF6, SUN1, SUPV3L1, SYAP1, TAMALIN, TBC1D10A, THAP7, THRAP3, TMEM259, TMEM63A, TNFAIP3, TNFRSF10B, TNFRSF25, TNRC18, TOE1, TP53BP2, TPP2, TRABD, TRAF1, TRAPPC14, TRMU, TUBA4A, TUBGCP6, TUT4, TXNRD2, UBR5, UHRF2, UPF1, USP11, USP19, USP20, USP24, USP36, WDR74, WSB1, XAB2, YJU2B, ZBTB17, ZBTB7A, ZC3H12A, ZC3H12D, ZC3H18, ZFP36, ZFYVE27, ZNF274, ZNF276, ZNF331, ZPR1, ZSCAN18

Column: pone.0141171.s004.xls-Genes_Down_mRNA-Unnamed_16
Genes (389): ABCA7, ABCF3, ABCG1, ABHD17B, ACIN1, ACTN1, ADPRS, AHCTF1, AKAP8, ANAPC2, ANKRD12, ANKRD13D, AP1G1, ARFGAP1, ARHGEF18, ARHGEF7, ARID4B, ARID5A, ARIH1, ARRDC2, ATG16L1, ATG4D, ATG9A, ATP13A1, ATP2B1, ATXN1L, ATXN7, BACH2, BCL3, BCL9L, BMAL1, BRD1, C1orf52, CARMIL2, CCNL1, CCNL2, CCNT1, CCR4, CCR7, CD5, CD83, CDK10, CDK11A, CDK16, CDKN1A, CELF1, CELF2, CEMIP2, CHD1, CHD2, CHERP, CIRSR, CLASRP, CLC, CLK1, CLK4, CNOT6L, COG1, COG3, COQ8A, CORO7, CREBBP, CREM, CRNKL1, CRY2, CRYBG1, CSNK1D, CSRNP1, CTC1, CTLA4, CXCR3, CXCR4, DBF4, DCAF16, DCAF8, DCTN4, DCTN6, DDIT4, DDX56, DDX6, DGKA, DGKD, DHRS3, DHX30, DHX36, DHX38, DIS3L2, DMTF1, DPH1, DUS3L, DUSP5, EDC4, EEIG1, EIF1B, EIF2AK3, EIF2B5, EIF5, EML4, ETF1, EZR, FAM177A1, FAM193B, FAM76B, FANCA, FASN, FASTKD4, FBXO33, FCER1A, FHIP2B, FLYWCH1, FNBP4, FOSL2, FOXK1, FOXP1, FRAT1, FRYL, FTH1, FURIN, FZR1, GABARAPL1, GADD45A, GADD45B, GET4, GGA3, GIGYF2, GMEB2, GOLGA8B, GPCPD1, GPR132, GPR18, GPR183, GSPT1, GTF3C1, HBP1, HDAC10, HECTD1, HIF1A, HIP1R, HLA-A, HLA-DQB1, HLA-DRA, HLA-F, HNRNPH1, HSPA9, ICOS, IDI1, IFNGR1, IFRD1, IKZF5, IL11RA, IP6K1, IQSEC1, IRF2BP2, IRS2, JMJD1C, JMJD6, JOSD1, JUN, JUNB, JUND, KANSL2, KDM2A, KDM3A, KDM3B, KDM6B, KHNYN, KLF16, KLF2, KMT2D, LEPROTL1, LFNG, LIMK2, LMBR1L, LPAR2, LRIG1, LSG1, LUC7L, LYPD3, MAFK, MAN2C1, MAP2K7, MAPK8IP3, MAU2, MED13L, MED17, MEF2D, MEPCE, METRNL, METTL16, MFSD11, MIDEAS, MIDN, MRPL38, MTFP1, MTMR6, MUTYH, MYO15B, NAA16, NAXD, NDST2, NECAP1, NEMF, NFE2L2, NFKB2, NFKBIZ, NFRKB, NIPBL, NLRP1, NOL11, NOP2, NOP58, NR1H2, NR4A1, NR4A2, NUP153, NXF1, OGA, OGT, OSER1, OSM, PAN3, PDE4B, PDE4D, PDP1, PER1, PFKFB3, PGGHG, PGRMC2, PHF12, PHF3, PHRF1, PIK3CD, PIK3IP1, PIK3R1, PIM3, PIP4P1, PKD1, PLA2G6, PLCD1, PLCG1, PLEKHA2, PLK3, PNPLA8, POLR3E, PPAN, PPP1CB, PPP1R16B, PPP1R35, PPP4R3A, PRP4K, PRPF38B, PRRC2C, PTGER4, PTP4A1, PWP2, QRICH1, RAB11FIP4, RAB30, RAB8B, RABGGTA, RANBP2, RANGAP1, RASGRP2, RB1CC1, RBBP6, RBM25, RBM38, RBM39, RBM5, RELA, RERE, REXO1, RFC1, RGCC, RGS1, RGS2, RHOT2, RNF125, RNF138, RNF166, RNF44, RNMT, RSRC2, S1PR1, SAMSN1, SART3, SBNO2, SC5D, SDCBP, SEC14L2, SELENOK, SELENOO, SERINC5, SESN1, SETD1B, SF1, SFI1, SFPQ, SFXN1, SGSM2, SIK1, SIRAL2, SLA, SLC12A6, SLC12A7, SLC16A3, SLC20A1, SLC2A3, SLC5A6, SLC7A5, SLC8B1, SMAD4, SMAD7, SMNDC1, SMPD4, SOCS1, SOCS3, SPPL2B, SREBF1, SREK1, SRRM1, SRRM2, SRRT, SRSF11, SRSF2, SRSF6, SRSF7, SUN1, SUPV3L1, SYAP1, TAMALIN, TBC1D10A, TCP11L2, TENT5C, TFIP11, TGIF1, TGIF2, THAP7, THRA, THRAP3, TIPARP, TMEM259, TMEM63A, TNFAIP3, TNFRSF10B, TNFRSF25, TNRC18, TOE1, TP53BP2, TPCN1, TRABD, TRAF1, TRAPPC14, TRMU, TUBA4A, TUBGCP6, TUT4, TXNRD2, UHRF2, UPF1, USF1, USP11, USP20, USP3, USP36, VIRMA, VPS37B, WDR33, WDR48, WDR74, WHAMM, XAB2, YJU2B, YPEL5, ZBTB17, ZBTB18, ZBTB7A, ZC3H12A, ZC3H12D, ZC3H18, ZFP36, ZFYVE27, ZNF274, ZNF276, ZNF331, ZNF395, ZNF830, ZSCAN18, ZSCAN25

Column: pone.0141171.s004.xls-Genes_Down_mRNA-Unnamed_17
Genes (336): AAR2, ABCG1, ABHD17B, ADNP2, ADPRS, AKAP8, ALG13, AP1G1, ARID5A, ARIH1, ARRDC2, ASNSD1, ATG16L1, ATP2B1, ATXN1, ATXN1L, ATXN7, B4GALT1, BACH2, BBX, BCAS2, BCL3, BCL9L, BMAL1, BNIP3L, BRD1, BRWD1, BTG2, C16orf54, CAMK2D, CBX4, CCNH, CCNT1, CCR4, CCR7, CD28, CD5, CD83, CDK12, CDK16, CDK17, CDKN1A, CDKN1B, CDR2, CEBPZ, CEMIP2, CGRRF1, CHD1, CIRSR, CKAP4, CLP1, CMC1, CNOT6L, COQ10B, CREBBP, CREBRF, CREM, CRNKL1, CRY2, CRYBG1, CSGALNACT2, CSNK1D, CSRNP1, CTDSPL2, CUL2, CUL5, CXCR3, DBF4, DCAF16, DCTN4, DCTN6, DDIT3, DDX3X, DDX47, DDX6, DHRS3, DHX40, DHX8, DIS3, DNAJB1, DNAJB6, DNTTIP2, DUSP11, DUSP2, DYNLT1, EIF1B, EIF2AK3, EIF5, ELF1, ETF1, EZR, FAM177A1, FASN, FASTKD5, FBXL3, FBXO3, FBXO33, FBXO34, FCER1A, FOSL2, FOXP1, FRAT1, FTH1, FURIN, G3BP2, GABARAPL1, GADD45A, GADD45B, GCC1, GMEB2, GOLT1B, GOSR1, GPCPD1, GPR132, GPR18, GPR183, GSPT1, GTF2B, HBA1, HBA2, HBP1, HIF1A, HIP1R, HLA-DQB1, HSPA13, HSPA9, IDI1, IFNGR1, IKZF5, ING3, IP6K1, IREB2, IRF2BP2, IRS2, ISCA1, JADE1, JMJD1C, JMJD6, JOSD1, JUND, KANSL2, KAT6A, KBTBD2, KCNQ1, KDM2A, KDM3A, KDM6A, KDM6B, KLF16, KLF3, KLHL24, KLHL28, KMT2E, KRR1, LAMTOR3, LEPROTL1, LITAF, LRIG1, LRRC8C, LYPD3, MAFK, MAML2, MAP3K8, MAPK1IP1L, MBIP, MED13L, MED30, MEF2D, MEPCE, METRNL, MGAT5, MIDN, MOAP1, MOB4, MRM3, MSL2, MTERF4, MTFP1, MTMR6, MUL1, MXI1, NAMPT, NCOA3, NECAP1, NFE2L2, NGDN, NINJ1, NR1D1, NR3C1, NR4A1, NR4A2, NRBF2, NSMCE3, NUP153, NUP54, OSER1, P2RY10, PAFAH1B2, PAG1, PASK, PDCD4, PDE4B, PDE4D, PDP1, PELI1, PER1, PFKFB3, PGRMC2, PHF12, PHF3, PIK3CA, PIK3R1, PIM3, PIP4P1, PJA2, PLEKHA2, PLK3, PNPLA8, PPP1CB, PPP1R16B, PPP2CA, PPP3R1, PRDM2, PRP4K, PSMD12, PTGER4, PTP4A1, RAB11FIP4, RAB21, RAB30, RAB8B, RB1CC1, RBBP6, RBM12, RBM38, RC3H2, RCL1, RELA, RGCC, RGS1, RGS2, RNF125, RNF138, RNF4, RNF6, RNMT, RORA, RPS26, S1PR1, SAMSN1, SAR1A, SBDS, SC5D, SCAF8, SDCBP, SDE2, SEC14L2, SEC62, SECISBP2L, SELENOK, SERINC1, SERINC5, SESN3, SETD1B, SFXN1, SGTB, SIAH2, SIK1, SINHCAF, SIRT1, SLA, SLC2A3, SLC38A2, SLC5A6, SLC7A5, SMAD4, SMAD7, SNN, SNRK, SP3, SPTBN1, SPTY2D1, SYAP1, TAMALIN, TBC1D15, TCP11L2, TENT5C, TFIP11, TGFBR2, TGFBR3, TGIF1, TGIF2, THRA, THUMPD1, TIMM10B, TIPARP, TMED7, TMEM245, TNFAIP3, TNIK, TOE1, TOR1AIP1, TP53BP2, TRAF1, TRMO, TRMT10C, TSHZ1, UBE2B, USP3, USP36, UVRAG, VIRMA, VPS37B, WDR20, WDR33, WDR43, WDR48, WDR74, WTAP, YPEL5, YTHDF3, YWHAG, ZBTB10, ZBTB18, ZBTB7A, ZC3H12A, ZC3H12D, ZFP36, ZNF274, ZNF317, ZNF331, ZNF362, ZNF394, ZNF395, ZSCAN18, ZSCAN25

Column: pone.0141171.s004.xls-Genes_Down_mRNA-Unnamed_18; pone.0141171.s004.xls-Genes_Down_mRNA-Unnamed_19
Genes (224): AAR2, ABHD17B, ADAT1, ADNP2, ALG13, AP1G1, ARID5A, ARRDC2, ATF7IP2, ATXN1, ATXN1L, ATXN7, BACH2, BBX, BCL3, BIRC3, BRWD1, CAMK2D, CBLL1, CBX4, CCNT1, CCR4, CD28, CD83, CDK12, CDK17, CDR2, CGRRF1, CHD1, CLP1, CMC1, CNOT6L, COQ10B, CREBRF, CREM, CSGALNACT2, CST7, CTDSPL2, CUL2, DBF4, DCTN4, DCTN6, DDIT3, DDX6, DHRS3, DHX8, DIS3, DNAJB1, DNAJB6, DNTTIP2, DUSP11, DUSP2, DYNLT1, ELF1, EZR, FAM177A1, FASTKD5, FBXL3, FBXO33, FCRL6, FEM1B, FGFBP2, FOSL2, G3BP2, GABARAPL1, GNA13, GNLY, GOLT1B, GPR132, GPR174, GRAP2, GTF2B, GZMA, GZMH, GZMK, HBA1, HBA2, HBB, HBP1, HIF1A, HOPX, HSPA13, IDI1, IFNGR1, IKZF5, IP6K1, ISCA1, ITGAM, JOSD1, KANSL2, KBTBD2, KDM3A, KLF3, KLHL24, KLHL28, KRR1, KRT1, LAG3, LEPROTL1, LITAF, LRRC8C, LYPD3, MAD2L1BP, MAFK, MAP3K8, MAPK1IP1L, MAPK8IP3, MEF2D, METRNL, MGAT4A, MOAP1, MOB4, MTERF4, MTFP1, MUL1, MXI1, MXRA7, NCOA3, NECAP1, NFE2L2, NGDN, NINJ1, NKG7, NOL11, NR1D1, NR3C1, NR4A2, NRBF2, NUFIP2, OGT, OSER1, P2RY10, PAFAH1B2, PAG1, PASK, PATL2, PDE4D, PDP1, PELI1, PER1, PFKFB3, PGGHG, PGRMC2, PIAS1, PIK3CA, PIK3R1, PIM3, PJA2, PLEKHA1, PLK3, PPP1CB, PPP1R16B, PRDM2, PRRC2C, PRSS23, PTP4A1, PTPN4, PYROXD1, QTMAN, RAB11FIP4, RAB21, RAB30, RAB8B, RAB9A, RBM38, RC3H2, RFFL, RNF125, RNF4, RNMT, RORA, RPS26, S1PR1, S1PR5, SAMSN1, SAR1A, SBDS, SC5D, SDCBP, SDE2, SELENOK, SERINC1, SESN3, SETD1B, SFI1, SGTB, SIK1, SLC25A37, SLC2A3, SLC7A5, SMAD7, SNRK, SP3, SPATA13, SPPL3, SPTY2D1, TAMALIN, TBC1D15, TBX21, TCP11L2, TENT5C, TERF2IP, TGFBR3, TGIF1, TIPARP, TMED7, TNIK, TOR1AIP1, TPR, TRAF1, TRMO, USP3, USP38, UVRAG, VAMP1, VPS37B, WDR43, YPEL5, YTHDF3, ZBTB18, ZC3H12A, ZEB2, ZNF331, ZNF800

Column: pone.0141171.s004.xls-Genes_Down_mRNA-Unnamed_20
Genes (108): ARID5A, ARRDC2, ATF7IP2, AZU1, BACH2, BCL11B, BCL3, BIRC3, CCNL2, CCNT1, CCR4, CCR7, CD83, CHD1, CNOT6L, CREM, CTC1, CTSG, DCTN6, DDX17, DDX6, DEFA3, DEFA4, DHRS3, DNLZ, ELANE, ERCC5, FAM193B, FBXL3, FBXO32, FOSL2, G3BP2, GPR132, HBA1, HBA2, HBB, HBP1, HIF1A, HLA-B, HLA-C, HLA-DRA, JAK3, JMJD1C, KDM3A, KDM6B, KRT1, LIMK2, LYPD3, LYZ, MACF1, MAP3K1, MAPK8IP3, METRNL, MPO, MYO15B, MYO9B, NAMPT, NBEAL2, NFE2L2, NLRP1, NOL11, NR1D2, NR4A2, OGT, PAFAH1B2, PAG1, PASK, PDE4D, PER1, PFKFB3, PGGHG, PIK3CA, PIK3R1, PILRB, PLK3, PPP1CB, PRRC2C, PRTN3, REST, REXO1, RNF125, RPS17, RPS26, S100A8, S100A9, S100B, SAMSN1, SC5D, SDCBP, SEMA4D, SESN1, SETD1B, SETD5, SFI1, SGTB, SLC25A37, SLC2A3, SPEN, SRGN, TAMALIN, TCP11L2, TGIF1, TRMO, YPEL5, ZBTB18, ZC3H12A, ZC3H12D, ZNF331
